Gene lists read by software from the paper's tables and supplementary files (Rummagene). Names were converted to human gene symbols, whatever the organism studied; row order is not kept.

Genes (25): ASPM, BIRC5, BUB1B, CCNB1, CDC20, CDK1, CENPF, CEP55, DLGAP5, KIF11, KIF20A, KIF23, KIF2C, KIF4A, MELK, NCAPG, NEK2, NUF2, NUSAP1, PBK, RRM2, TOP2A, TPX2, TTK, UBE2C
Column: 12967_2025_Article_6081.nxml-Table_2-Gene_symbol

Genes (751): AASS, ABCA8, ABI3BP, ABRACL, ABRAXAS1, ACADM, ACCS, ACSL5, ACTA2, ADAMDEC1, ADAMTS5, ADGRD1, ADGRG2, ADHFE1, ADM, ADRA2C, AGBL2, AGO2, AGR2, AIFM1, ALDH18A1, ALDH1A1, ALDOA, ALYREF, AMN1, AMOTL2, AMT, ANAPC4, ANGPTL1, ANKRA2, ANKRD22, ANKRD29, ANKRD46, ANLN, ANO4, ANXA2, ANXA3, AP1M2, APOBEC3B, APOE, ARF3, ARGLU1, ARID4A, ARMCX1, ARPC1B, ARPC3, ARPC5L, ARRDC4, ARSG, ARSJ, ASPM, ATAD2, ATG16L2, ATP10D, ATP1A2, ATP6V0D1, AURKA, AZGP1, BAIAP2L1, BBS10, BBS4, BCAP31, BCHE, BDH2, BEX1, BEX2, BEX4, BIRC5, BLM, BNIP3, BORCS7, BRI3BP, BST2, BTBD8, BUB1B, C10orf143, C12orf57, C14orf132, C16orf89, C19orf33, C1QB, C1QTNF7, C2orf68, C8orf82, C9orf72, CA2, CA3, CAPN13, CBX7, CCDC160, CCDC6, CCL20, CCN1, CCN2, CCNB1, CD200, CDC20, CDC20B, CDC25B, CDC42EP5, CDC6, CDC7, CDCA2, CDCA3, CDCA5, CDCA7, CDH2, CDH3, CDK1, CDKN3, CDO1, CEACAM6, CEBPG, CECR2, CELF5, CELF6, CENPE, CENPF, CENPK, CENPW, CEP55, CFH, CHKB, CHRDL1, CHST6, CIRBP, CKS2, CLDN8, CLGN, CLK4, CLTRN, CLU, CNN1, CNRIP1, CNTN3, COL15A1, COL16A1, COL27A1, COL28A1, COL3A1, COL4A1, CORO1C, COXFA4L3, CPED1, CPLX1, CRISPLD1, CSRNP1, CSTA, CTHRC1, CTNNA2, CTSF, CTSK, CTSV, CUX2, CXCL10, CXCL12, CXCL13, CXCL14, CXCL17, CXCL8, CXCL9, CYBRD1, CYP1B1, CYP24A1, CYP39A1, D2HGDH, DACH1, DACT2, DCAF12L1, DCN, DCPH1, DDIT4, DEPDC1, DEPDC1B, DFFB, DHCR24, DLGAP5, DLX5, DLX6, DNAAF10, DNAJB6, DNAJC12, DPP10, DPY19L2, DSP, DTL, DUSP1, DUSP2, DYNC1I1, E2F3, E2F7, E2F8, ECHDC2, ECM1, ECM2, EFEMP1, EFEMP2, EFS, EGR1, EGR2, EGR3, EIF4G1, EN2, ENC1, ENO2, ENPP2, ENTREP1, EPDR1, EPHX2, EPM2AIP1, EPPK1, ERMN, ERO1A, ERRFI1, ESM1, ESPL1, EVA1C, EZH2, EZR, F11R, F3, FABP5, FAM110A, FAM13C, FAM162B, FAM169A, FAM228B, FAM3B, FAT4, FBXL7, FBXO15, FGF13, FGF9, FGFBP3, FGFR3, FHL2, FJX1, FKBP1B, FKBP5, FMOD, FOS, FOSB, FOXA1, FOXC1, FOXL2, FOXM1, FUT9, FXYD6, FYB2, GABBR1, GABRP, GAD1, GADD45B, GALNT14, GAPDH, GAS2L3, GAS6, GASK1B, GBP5, GCH1, GDF7, GFUS, GGCT, GGTA1, GHR, GIMAP2, GINS1, GJB2, GLT8D2, GLUL, GLYATL2, GMDS, GNG11, GNPDA2, GOLGA8N, GOT1, GPC6, GPI, GPR137B, GPR160, GPRASP1, GPSM2, GRAMD1C, GSAP, GSPT2, GSTM2, GSTM5, GSTT2, GZMB, HACE1, HCLS1, HES6, HEY1, HEY2, HILPDA, HJURP, HK2, HLF, HMCN1, HMMR, HNMT, HNRNPAB, HP, HPGD, HPN, HS3ST3A1, HSD17B11, HSPB1, HTR2B, HYOU1, ID1, ID2, ID3, ID4, IDH2, IDO1, IFI6, IGDCC4, IGF2BP3, IGFBP6, IGFBPL1, IHH, IL18, INTU, IRS1, IRS2, ISG15, ITM2A, JAM2, JAZF1, JPT1, JUN, JUNB, KANK4, KANSL2, KAT2A, KAT2B, KCNH8, KCNJ2, KCNS3, KCTD12, KIAA1210, KIF11, KIF14, KIF15, KIF18B, KIF20A, KIF21A, KIF23, KIF2C, KIF4A, KISS1R, KIZ, KLF10, KLHDC1, KLHDC2, KLHL13, KLK11, KPNA2, KRT8, LAMP3, LAMP5, LAPTM5, LCN2, LDHA, LEFTY1, LENG8, LIPG, LMNB1, LMNB2, LMOD1, LOC100129098, LOC728392, LPCAT1, LPCAT2, LRCH2, LRFN5, LRRCC1, LRRK2, LRRN1, LRRN4CL, LTBP1, LTF, LUM, LXN, LY75, LYN, LYPD1, LYPLAL1, MAGEH1, MAL, MALL, MAMDC2, MAP1B, MAP7D2, MAPK13, MARCKSL1, MBIP, MCM10, MELK, METTL3, MGARP, MGST2, MICA, MICAL2, MICU3, MIF, MKI67, MME, MMP1, MMP12, MMP26, MMP9, MND1, MRGPRF, MSANTD2, MSX1, MSX2, MTHFD2, MXI1, MYC, MYO15B, NABP1, NALF1, NAP1L2, NAP1L3, NBL1, NCAPG, NCAPH, NCF2, NDC80, NDN, NDNF, NDP, NECTIN4, NEK2, NEURL1B, NICOL1, NME1, NME3, NMT2, NPDC1, NQO1, NR3C1, NR3C2, NR4A1, NR4A2, NT5E, NTN4, NUDT11, NUF2, NUSAP1, OAS1, OGN, OIP5, OLFML1, OLFML3, ORC6, OSR2, P2RY1, P2RY14, PABPC4L, PAK3, PAM, PAMR1, PAN2, PAPLN, PAX2, PBK, PCDH10, PCDH17, PCDHB15, PCDHB5, PCDHB7, PCF11, PCLAF, PDGFD, PDGFRL, PEG3, PFDN5, PFN1, PGAP1, PGGHG, PGR, PHF21B, PHGDH, PHLDA2, PHYHD1, PIK3R3, PJVK, PKDCC, PKIB, PLA2G7, PLAG1, PLAGL1, PLEKHG1, PLEKHH2, PLEKHS1, PLOD2, PLSCR4, PLTP, PMM1, PNP, POLI, POLQ, POU2AF3, PPIB, PPIP5K2, PPP1R14C, PRC1, PRDX1, PRICKLE1, PRICKLE2, PRIMPOL, PRKD1, PRNP, PROSER1, PRRX1, PRTFDC1, PRTG, PSENEN, PSMB9, PSMC3, PSMD1, PTGR2, PTTG1, PWWP3B, R3HDM4, RAB33B, RAD54L, RAI2, RAMP1, RAPGEF4, RARRES2, RASD1, RASSF6, RBM20, RBM24, RBM4, RBP7, RCC2, RDH10, RDH5, RFNG, RGL1, RGL3, RGS7BP, RILPL2, RNASE4, RNF11, RNF180, RORB, RPL11, RPL31, RPL35, RPS6KA5, RRM2, RSRP1, S100A11, S100A2, S100A8, S100P, SACK1D, SATB1, SBK1, SCARA3, SCD, SCGB3A1, SCML1, SCML2, SDC1, SDR39U1, SEC62, SEMA5A, SERPINA1, SERPINF1, SERTM1, SETBP1, SFN, SFRP4, SFXN2, SGCE, SGIP1, SGO2, SGPP2, SH3BGRL3, SHC2, SHCBP1, SHPRH, SIK1, SLC12A2, SLC1A1, SLC24A3, SLC25A27, SLC27A6, SLC28A3, SLC2A1, SLC2A10, SLC38A1, SLC39A7, SLC44A3, SLC47A1, SLC52A2, SLC6A2, SLC6A8, SLC7A11, SLC7A5, SLC7A6, SLITRK6, SMAD7, SMAD9, SMAP2, SMIM10L2A, SMOC2, SMS, SOSTDC1, SOX17, SOX7, SPAG1, SPAG5, SPARCL1, SPATA20, SPC25, SPINK5, SPMIP4, SPP1, SPRY2, SPSB3, SPX, SRPX, SRRM4, SSBP2, SSPN, ST3GAL5, ST6GAL2, ST8SIA1, STC2, STEAP2, STIL, STK32B, SULF1, SYAP1, SYNDIG1, TACC3, TAF1D, TBC1D8B, TCEA3, TCEAL1, TCEAL2, TCEAL7, TDRD6, TFAP2A, TFF3, TGFB1I1, TGFBR3, THBS1, THSD7A, TIGAR, TIPARP, TIPE1, TK1, TLCD1, TLE2, TMC5, TMED6, TMEM100, TMEM101, TMEM170B, TMEM200A, TMEM200B, TMEM220, TMEM243, TMEM47, TMEM98, TMPRSS4, TNFRSF21, TNFSF10, TNNI3K, TOP2A, TPST1, TPST2, TPX2, TRAM1L1, TRH, TRIM45, TRIP13, TRMT13, TRO, TRPC1, TSC22D1, TSHZ3, TSPOAP1, TSPYL2, TSPYL5, TTC14, TTK, TUBA1C, TUBB, TUBB3, TUBB4B, TUSC1, TXNIP, UBE2C, UBE2T, UGT2B28, UHRF1, UPP1, USP18, USP51, VAV3, VDAC1, VEGFC, VILL, VIM, VSIG2, VWDE, WARS1, WASF3, WBP2NL, WIF1, WNT2, YBX1, YPEL3, YWHAZ, ZBED8, ZDHHC15, ZFP3, ZFP36, ZFPM2, ZMAT1, ZNF14, ZNF25, ZNF300, ZNF302, ZNF311, ZNF334, ZNF34, ZNF367, ZNF404, ZNF502, ZNF540, ZNF559, ZNF571, ZNF658, ZNF662, ZNF667, ZNF823, ZSCAN26, ZWILCH, ZWINT, ZXDA
Column: 12967_2025_6081_MOESM2_ESM.xlsx-Sheet1-Table_S1_Detailed_information_of_DEGs

Paper: PMC11727483
